Paper: PMC6934702 (part 2 of 2)
Gene lists read by software from the paper's tables and supplementary files (Rummagene). Names were converted to human gene symbols, whatever the organism studied; row order is not kept.

Column: 41598_2019_56632_MOESM5_ESM.xlsx-Sheet1-Peened_D_et_al_Matrisome-Associated_Gene_Expression_Patterns_Correlating_with_TIMP2_in_Cancer
Caption: genes from each set are shown in Table 2 (full tables in Supplementary Tables **V**)  Supplementary Dataset 5
Genes (229): ACTA2, ACTN1, ACVR1, ADAM10, ADAM12, ADAMTS12, ADAMTS14, ADAMTS2, ADAMTS4, ADAMTS5, ADAMTS7, AFAP1, ANGPTL2, ANTXR1, ANTXR2, ARHGAP31, ARL4C, ARMH4, ARSI, ASPN, ATP8B2, AXL, BGN, BICC1, BMP1, C1QTNF1, C1QTNF2, C1QTNF6, CALD1, CALHM2, CALHM5, CALU, CAVIN1, CCDC80, CCIN, CCN2, CCN4, CD248, CD93, CDH11, CERCAM, CHSY3, CLEC11A, CLIC4, CLMP, CMTM3, COL10A1, COL11A1, COL12A1, COL15A1, COL16A1, COL1A1, COL1A2, COL3A1, COL4A1, COL4A2, COL5A1, COL5A2, COL5A3, COL6A1, COL6A2, COL6A3, COL8A1, COL8A2, COLEC12, COPZ2, CPXM1, CRISPLD2, CYBRD1, CYTH3, DACT1, DACT3, DCHS1, DDR2, DKK3, DPYSL3, ECM2, EDNRA, EFEMP2, EHD2, EMILIN1, EVC, F13A1, F2R, FAP, FBLN2, FBLN5, FBN1, FBXL7, FERMT2, FIBIN, FILIP1L, FLNA, FN1, FNDC1, FSTL1, FZD1, GALNT15, GAS1, GFPT2, GLIS2, GLT8D2, GPC6, GREM1, GXYLT2, HEG1, HEPH, HHIPL1, HMCN1, HSP90AA1, HSPG2, HTRA3, IGFBP7, INHBA, IRAG1, ITGA11, ITGA5, ITGB1, ITGB5, ITGBL1, KERA, KIF26B, KIRREL1, LAMA2, LAMA4, LAMB1, LATS2, LGALS1, LHFPL6, LOX, LOXL1, LOXL2, LOXL3, LRP1, LRRC15, LRRC17, LRRC32, LTBP2, LUM, MAP1A, MFAP4, MFGE8, MFRP, MICAL2, MITF, MMP1, MMP10, MMP11, MMP13, MMP14, MMP15, MMP16, MMP19, MMP2, MMP23B, MMP3, MMP8, MMP9, MRC2, MSRB3, MXRA5, MYL9, NID1, NID2, NOX4, NRP2, NTM, OGN, OLFML2B, P3H1, P4HA3, PALLD, PARVA, PCDH18, PCOLCE, PDGFRA, PDGFRB, PDLIM3, PDLIM7, PHLDB1, PLPP4, PLXDC1, PLXDC2, PODNL1, POGLUT2, POSTN, PRICKLE1, PRKG1, PTGIS, PXDN, RUNX1, RUNX2, SCARF2, SERPINF1, SERPINH1, SGCD, SH3PXD2A, SH3PXD2B, SNAI2, SPARC, SPSB1, SRPX, SRPX2, SSC5D, SSPN, ST3GAL2, SULF1, SULF2, SYDE1, TAGLN, TCF4, TGFB1I1, TGFB3, THBS1, THBS2, THY1, TIMP3, TLN1, TNFAIP6, TNS1, TSHZ3, VAT1, VCAN, VCL, VGLL3, VIM, VSTM4, ZEB1, ZNF469

Column: 41598_2019_56632_MOESM12_ESM.xlsx-comparison_of_slopes-Peened_D_et_al_Matrisome-Associated_Gene_Expression_Patterns_Correlating_with_TIMP2_in_Cancer; 41598_2019_56632_MOESM11_ESM.xlsx-comparison_of_slopes-Peened_D_et_al_Matrisome-Associated_Gene_Expression_Patterns_Correlating_with_TIMP2_in_Cancer
Caption: the slopes of fitted lines using the lsmeans R package (Supplementary Tables XI & **XII**)  Supplementary Dataset 12
Genes (333): ACTA2, ACTN1, ACVR1, ADAM10, ADAM12, ADAM17, ADAM28, ADAM33, ADAMTS12, ADAMTS14, ADAMTS2, ADAMTS4, ADAMTS5, ADAMTS7, ADGRA2, AEBP1, AFAP1, ANGPTL2, ANTXR1, ANTXR2, ARHGAP1, ARHGAP31, ARHGEF25, ARL4C, ARMH4, ARSI, ASPN, ATP8B2, AXL, BGN, BICC1, BMP1, BNC2, C1QTNF1, C1QTNF2, C1QTNF6, C1QTNF7, C1R, C1S, CALD1, CALHM2, CALHM5, CALU, CAVIN1, CCDC80, CCIN, CCN2, CCN4, CD248, CD276, CD93, CDH11, CERCAM, CHSY3, CLEC11A, CLIC4, CLMP, CMTM3, CNPY4, CNRIP1, CNTNAP1, COL10A1, COL11A1, COL12A1, COL14A1, COL15A1, COL16A1, COL1A1, COL1A2, COL3A1, COL4A1, COL4A2, COL5A1, COL5A2, COL5A3, COL6A1, COL6A2, COL6A3, COL8A1, COL8A2, COLEC12, COPZ2, CPXM1, CPZ, CRISPLD2, CSF1R, CSGALNACT2, CTHRC1, CTSK, CXCL12, CYBRD1, CYTH3, DAB2, DACT1, DACT3, DCHS1, DCN, DDR2, DKK3, DPT, DPYSL3, ECM2, EDNRA, EFEMP2, EHD2, ELN, EMILIN1, EVC, F13A1, F2R, FAM180A, FAP, FBLN1, FBLN2, FBLN5, FBN1, FBXL7, FERMT2, FIBIN, FILIP1L, FKBP7, FKBP9, FLNA, FN1, FNDC1, FSTL1, FZD1, GALNT15, GAS1, GAS7, GASK1B, GFPT2, GGT5, GLIS2, GLT8D2, GNAI2, GPC6, GPX8, GREM1, GXYLT2, HEG1, HEPH, HHIPL1, HIC1, HMCN1, HSP90AA1, HSP90AB1, HSPA12B, HSPG2, HTRA1, HTRA3, IGFBP7, INHBA, IRAG1, ISLR, ITGA11, ITGA3, ITGA5, ITGB1, ITGB5, ITGBL1, KANK2, KCTD10, KERA, KIF26B, KIRREL1, LAMA2, LAMA4, LAMB1, LAMB2, LATS2, LGALS1, LHFPL6, LOX, LOXL1, LOXL2, LOXL3, LRP1, LRP2, LRRC15, LRRC17, LRRC32, LRRN4CL, LTBP2, LUM, MAP1A, MAP3K3, MARVELD1, MEDAG, MEIS3, MFAP2, MFAP4, MFGE8, MFRP, MICAL2, MITF, MMP1, MMP10, MMP11, MMP12, MMP13, MMP14, MMP15, MMP16, MMP17, MMP19, MMP2, MMP20, MMP21, MMP23B, MMP24, MMP25, MMP26, MMP27, MMP28, MMP3, MMP7, MMP8, MMP9, MRC2, MRGPRF, MSN, MSRB3, MXRA5, MXRA7, MXRA8, MYL9, NBL1, NID1, NID2, NOX4, NRP2, NTM, OGN, OLFML1, OLFML2B, OLFML3, OMD, P3H1, P4HA3, PALLD, PARVA, PCDH12, PCDH18, PCOLCE, PDGFRA, PDGFRB, PDGFRL, PDLIM3, PDLIM7, PDZRN3, PEAK1, PHLDB1, PKD2, PLEKHO2, PLPP4, PLXDC1, PLXDC2, PLXND1, PMP22, PODN, PODNL1, POGLUT2, POSTN, PPP1R18, PRELP, PRICKLE1, PRICKLE2, PRKG1, PRRX1, PTGIR, PTGIS, PXDN, RAB23, RAB31, RAB3IL1, RCN3, RECK, RHOJ, RTL3, RUNX1, RUNX2, SCARF2, SERPINF1, SERPINH1, SFRP2, SFRP4, SFXN3, SGCD, SH3PXD2A, SH3PXD2B, SNAI2, SPARC, SPSB1, SRC, SRPX, SRPX2, SSC5D, SSPN, ST3GAL2, SULF1, SULF2, SVEP1, SYDE1, TAGLN, TCF4, TGFB1I1, TGFB3, TGFBR2, THBS1, THBS2, THY1, TIMP1, TIMP3, TIMP4, TLN1, TMEM119, TNFAIP6, TNS1, TSHZ3, VAT1, VCAN, VCL, VGLL3, VIM, VSTM4, ZBTB47, ZCCHC24, ZEB1, ZEB2, ZFPM2, ZNF469, ZNF521

Column: 41598_2019_56632_MOESM7_ESM.xlsx-IPA_upstream_analysis_of_signif-Peened_D_et_al_Matrisome-Associated_Gene_Expression_Patterns_Correlating_with_TIMP2_in_Cancer
Caption: genes for both lung and breast carcinomas, shown in Table 3 (& Supplementary Tables **VII**)  Supplementary Dataset 7
Genes (1060): ABCB4, ABL2, ABLIM1, ABLIM2, ABLIM3, ABRA, ACAT1, ACE2, ACKR3, ACTA2, ACTC1, ACTG1, ACTN4, ACVR1, ADA, ADAM17, ADAMTS12, ADAMTS5, ADAMTS9, ADCYAP1, ADGRF5, ADIPOQ, ADORA1, ADORA2B, ADRA1A, ADRA1B, ADRA1D, ADRB1, AEBP1, AFAP1, AGER, AGT, AGTR1, AGTR2, AGXT, AHR, AIF1, AKT1, AKT2, ALB, ALDH1A2, ALOX12, ALOX15, AMELX, AMH, AMOT, AMOTL1, AMOTL2, ANGPT1, ANGPT2, ANGPTL3, ANXA2, ANXA6, APBB1, APBB2, APLNR, APOE, APP, AR, AREG, ARFGEF2, ARHGDIG, ARHGEF12, ARID1A, ARID5B, ASGR1, ASH2L, ASS1, ATF2, ATF3, ATF4, ATG7, ATM, ATP8A2, AVP, AXL, AZGP1, AZIN1, BARX2, BATF3, BCL2L1, BDNF, BGN, BHLHE22, BIRC5, BMI1, BMP1, BMP2, BMP4, BMP6, BMP7, BMPER, BMPR1B, BMPR2, BMX, BRAF, BRD2, BRD4, BSCL2, BSG, BTBD7, BTC, BTG2, C3AR1, C5, C5AR1, CALCA, CALR, CAMK2D, CANX, CARM1, CASP1, CASP3, CASP6, CAT, CAV1, CBFB, CBL, CBLC, CCL18, CCL2, CCL20, CCL25, CCL3, CCL5, CCN1, CCN2, CCN5, CCN6, CCNA1, CCND1, CCR1, CCR2, CD151, CD209, CD36, CD38, CD44, CD81, CD9, CDC42, CDH1, CDH17, CDH2, CDH4, CDK2AP1, CDK9, CDKN1A, CDKN1B, CDKN2A, CEBPA, CEBPB, CEBPD, CEBPE, CGA, CHD5, CHI3L1, CHRM4, CHST11, CHUK, CIITA, CIP2A, CITED2, CKAP4, CLCA2, CLDN1, CLDN2, CLDN7, CLEC4G, CLOCK, CLU, CMA1, CNDP2, COL11A1, COL18A1, COL1A1, COL2A1, COL3A1, COL4A3, COL5A1, COL7A1, COL9A1, COLGALT1, COLQ, COX4I1, CPEB1, CPXM1, CR1L, CREB1, CREB3L1, CREBBP, CSF1, CSF2, CSHL1, CSNK2A1, CST5, CTBP1, CTNNA1, CTNNAL1, CTNNB1, CTSB, CTSG, CTSS, CUL7, CUX1, CX3CL1, CXCL11, CXCL12, CXCL3, CXCL8, CXCL9, CXCR3, CXCR4, CYBB, DAB2IP, DAG1, DCLK1, DCN, DDIT3, DDR1, DDR2, DEF6, DERL1, DGCR8, DICER1, DISC1, DKK1, DNAJB6, DNM2, DNTTIP1, DPP4, DSP, DSPP, DUSP2, E2F3, EAF2, ECM1, EDN1, EDN3, EDNRA, EED, EFEMP2, EFNA1, EGF, EGFR, EGLN1, EGR1, EHD1, EHF, EIF2B5, EIF4E2, ELF3, ELF5, ELK1, ELN, EMP2, ENG, ENTPD5, EOMES, EP300, EPAS1, EPN3, ERBB2, ERBB3, ERBB4, ERG, ESR1, ESR2, ESRP2, ETS1, ETS2, ETV1, ETV4, ETV5, EZH2, EZR, F10, F2, F2R, F2RL1, F3, F7, FAF1, FAM3B, FAS, FBLN2, FBN1, FECH, FERMT2, FEZF1, FGF1, FGF10, FGF13, FGF16, FGF2, FGF3, FGF7, FGF8, FGFR1, FGFR2, FGFR3, FGFR4, FHIT, FHL2, FILIP1, FLI1, FLNA, FLT1, FMOD, FN1, FNDC3B, FNDC5, FOS, FOSB, FOSL1, FOSL2, FOXA1, FOXC1, FOXC2, FOXF1, FOXF2, FOXM1, FOXO1, FOXO3, FOXO4, FOXP3, FRS2, FSCN1, FSHB, FSIP1, FUT8, FZD7, FZD8, GAB2, GADD45B, GAL3ST1, GAS6, GAS7, GATA1, GATA4, GATA6, GBP1, GBP2, GDF2, GDF9, GDNF, GFAP, GFUS, GIT1, GJA1, GLI1, GLI2, GLI3, GLIPR2, GLIS2, GLS, GMFG, GMNN, GNA12, GNA13, GNA15, GNG2, GNL3, GPI, GPNMB, GPR65, GPX1, GPX4, GREM1, GRHL2, GSK3B, H3C6, HAND2, HAO1, HAS2, HBEGF, HDAC1, HDAC10, HDAC3, HDAC4, HDAC5, HDAC6, HDGF, HES1, HES6, HEXIM1, HEY1, HEY2, HFE, HGF, HIF1A, HMGA1, HMGA2, HMGB2, HMOX1, HNF1B, HNRNPA2B1, HNRNPAB, HNRNPK, HOXA10, HOXA4, HOXA7, HOXA9, HOXB5, HOXB8, HOXC6, HOXC8, HOXC9, HOXD3, HRAS, HRG, HSF1, HSPG2, HTATIP2, HTRA1, HTT, IBSP, ICAM1, ICMT, ID1, ID4, IDH1, IDH2, IFNB1, IFNG, IFNGR1, IFRD1, IFT20, IGF1, IGF1R, IGF2, IGF2BP1, IGF2R, IGFBP2, IGFBP5, IGFBP7, IHH, IKBKB, IKBKE, IKZF1, IL10, IL10RA, IL12A, IL13, IL13RA2, IL17A, IL17B, IL17F, IL17RA, IL18, IL19, IL1A, IL1B, IL1R1, IL22, IL32, IL4, IL6, IL6R, IL7, ILK, INHA, INHBA, INHBB, INHBC, INSR, IPMK, IRAK3, IRF3, IRS1, ITGA1, ITGA11, ITGA2, ITGA3, ITGA4, ITGA5, ITGA7, ITGA9, ITGAV, ITGB1, ITGB2, ITGB3, ITGB4, ITGB6, ITGBL1, ITIH5, JAG1, JUN, JUNB, JUND, KDM1A, KDM3A, KDM4B, KDM6B, KIF3A, KL, KLF17, KLF2, KLF4, KLF5, KLF6, KLK6, KMT5A, KNG1, KRAS, KRT14, KRT17, KRT5, L1CAM, L3MBTL1, LAMA1, LAMA2, LAMA3, LAMA5, LAMB2, LAMC1, LAMC2, LBX1, LCN2, LDLR, LEF1, LEFTY2, LEP, LEPR, LEPROT, LEPROTL1, LGALS1, LGALS3, LGALS3BP, LGI1, LILRB1, LIMA1, LIMS1, LIMS2, LIPE, LMNA, LMNB1, LOX, LOXL2, LPAR1, LPXN, LRP1, LRP6, LRPAP1, LTB4R, LTB4R2, LTBP4, LTBR, LUM, MAD2L2, MAFB, MAP1B, MAP2K1, MAP2K3, MAP2K5, MAP2K6, MAP2K7, MAP3K1, MAP3K3, MAP3K4, MAP3K7, MAP3K8, MAPK1, MAPK12, MAPK14, MAPK3, MAPK8, MAZ, MCAM, MDK, MED25, MED28, MEF2A, MEF2C, MEF2D, MEOX2, MESP1, MESP2, MET, MGAT5, MGP, MIA, MIF, MITF, MKNK1, MKX, MMP1, MMP12, MMP14, MMP3, MMP7, MMP9, MRPS18B, MRTFA, MRTFB, MST1R, MSTN, MSX2, MTA1, MTF1, MTOR, MTPN, MTUS1, MUC1, MUC4, MYB, MYBBP1A, MYC, MYCN, MYD88, MYH11, MYL11, MYOC, MYOCD, MYOD1, NAB2, NAMPT, NBEAL2, NCAM1, NCF1, NCOA3, NDRG1, NDST2, NEDD4, NEDD9, NELFB, NET1, NEUROD2, NEUROG1, NF2, NFAT5, NFATC1, NFATC3, NFATC4, NFIA, NFIC, NFIX, NFKB1, NFKBIA, NFYA, NFYB, NFYC, NID1, NKX2-1, NKX3-1, NKX3-2, NLRP3, NME1, NME3, NOG, NOS3, NOSTRIN, NOTCH1, NOTCH2, NOTCH3, NOTCH4, NOX4, NPHS1, NPPB, NPR1, NR1H3, NR3C1, NR3C2, NR4A1, NR4A2, NR4A3, NR6A1, NRAS, NREP, NRG1, NRXN1, NT5E, NTRK1, NUMBL, NXF3, OCLN, ODC1, OGA, OGT, OLFM2, OLR1, OPRM1, OSM, OSR2, OSTF1, P2RX4, P2RY4, PADI2, PAK1, PAK6, PALLD, PARD6A, PARK7, PAX2, PAX3, PAX4, PAX5, PAX6, PBX1, PBX2, PDCD4, PDGFB, PDGFC, PDGFRA, PDGFRB, PDLIM1, PDLIM2, PECAM1, PELP1, PGK1, PGR, PHIP, PIAS3, PIK3CA, PIK3R1, PIN1, PIWIL2, PKD1, PKIA, PKM, PKN1, PKP2, PLA2G5, PLA2G6, PLAT, PLAU, PLAUR, PLCD1, PLCL1, PLCL2, PLG, PLK4, PLN, PLPP3, PODXL, POSTN, POU5F1, PPARD, PPARG, PPARGC1A, PPBP, PPID, PPIP5K1, PPM1A, PPP1CA, PPP1R3A, PPP3CB, PRDM5, PRDM8, PRKAA1, PRKAA2, PRKCA, PRKCB, PRKCD, PRKCE, PRKCQ, PRKCZ, PRKD1, PRKG1, PRL, PRNP, PROC, PROKR1, PRR13, PRR5, PRSS2, PSEN2, PTAFR, PTGER2, PTGER4, PTGS2, PTH, PTH1R, PTHLH, PTK2, PTK2B, PTP4A2, PTP4A3, PTPN23, PTPN9, PTPRA, PTX3, PURB, PYCARD, QKI, RAC1, RAF1, RALA, RALBP1, RAMP3, RANBP2, RAPGEF3, RAPGEF4, RARG, RASGRF1, RASSF1, RASSF8, RBM17, RCE1, RCOR1, RELA, REN, RET, RETNLB, RFX1, RFX5, RGCC, RHO, RHOA, RLIM, RLN2, RND3, ROCK1, ROR1, RPRD1A, RRM2, RUNX1, RUNX2, RUNX3, RXFP1, RXRA, RXRB, RXRG, RYK, RYR2, S100A11, S100A12, S100A14, S100A4, S100A7, S100A8, S100A9, S1PR3, SATB1, SCGB1A1, SCGB3A2, SCUBE3, SCX, SDCBP, SDR9C7, SEMA3F, SEMA7A, SENP1, SERPINA3, SERPINB3, SERPINF1, SERPINH1, SETD2, SF1, SFN, SFRP1, SFRP2, SFRP4, SFTPA1, SFTPD, SGCA, SGCB, SGCG, SHH, SIM2, SIN3A, SIPA1, SIRT1, SKI, SKIL, SLC12A6, SLC20A2, SLC29A1, SLC2A1, SLC39A8, SLC3A2, SLC48A1, SMAD1, SMAD2, SMAD3, SMAD4, SMAD5, SMAD7, SMARCA2, SMARCA4, SMARCB1, SMARCD3, SMO, SMPD1, SMPX, SMURF1, SMURF2, SNAI1, SNAI2, SNAP23, SOD1, SOD2, SOX1, SOX10, SOX17, SOX2, SOX3, SOX5, SOX6, SOX9, SP1, SP100, SP3, SP7, SPARC, SPDEF, SPHK1, SPOCK1, SPP1, SPRED2, SPRY1, SPTLC2, SRA1, SRC, SRF, SRSF1, SSRP1, SSTR2, ST14, ST6GALNAC1, STAT3, STAT6, STK11, STK38L, STUB1, STX6, STXBP4, SUCO, SULF1, SULF2, SULT1E1, TAC4, TAF4, TAF4B, TAGLN, TARBP2, TAT, TBP, TBX18, TBX5, TBXT, TCF20, TCF21, TCF4, TCL1A, TEAD1, TERT, TET2, TF, TFAP2A, TFAP2C, TFEC, TGFA, TGFB1, TGFB1I1, TGFB2, TGFB3, TGFBR1, TGFBR2, TGM2, THBS1, THBS4, THRB, THSD4, THY1, TIAL1, TIAM2, TICAM2, TIMP1, TIMP3, TJP1, TLR2, TMBIM1, TMEM119, TMPO, TMPRSS4, TMSB4X, TNC, TNF, TNFAIP6, TNFRSF12A, TNFRSF14, TNFRSF1A, TNFRSF1B, TNFSF10, TNFSF12, TNFSF14, TOX4, TP53, TP53BP2, TP63, TP73, TPM1, TPM3, TRAF3IP2, TRAM2, TREM1, TRIM72, TRPS1, TSC1, TWIST1, TWIST2, TXNDC5, UBQLN1, USP6, VCAN, VCL, VEGFA, VGLL3, VHL, VIM, VIPAS39, VPS18, VRK1, VSNL1, VSX2, VTN, WDR5, WNT1, WNT3, WNT3A, WNT5A, WNT5B, WNT6, WNT7A, WT1, WWC1, WWOX, WWTR1, XDH, YAP1, YBX1, YOD1, YWHAE, YY1, YY1AP1, ZBED6, ZBTB16, ZBTB7B, ZEB1, ZFP36, ZFYVE9, ZMYND10, ZNF100, ZNF148, ZNF24, ZNF254, ZNF350, ZNF384, ZNF410, ZNF429, ZNF43, ZNF431, ZNF528, ZNF665, ZNF708, ZNF85, ZNF91, ZSCAN1, ZYX
